Gene lists read by software from the paper's tables and supplementary files (Rummagene). Names were converted to human gene symbols, whatever the organism studied; row order is not kept.

Genes (40): ACOD1, CRPPA, FAM234A, IRF9, IRGC, IRGM, IRGQ, IRS1, IRS2, IRS4, IRX1, IRX2, IRX3, IRX4, IRX5, IRX6, ISCA1, ISCA2, ISCU, ISG15, ISG20, ISG20L2, ISL1, ISL2, ISLR, ISLR2, ISM1, ISM2, ISOC1, ISOC2, IST1, ISX, ISY1, ISY1-RAB43, ISYNA1, ITCH, ITFG1, ITFG2, ITGA1, ITGA10
Column: 41408_2023_863_MOESM2_ESM.pdf-213-IRF8
Caption: ~2-fold increase in global transcript abundance in diploid cells (Fig. 2a, b, Supplementary Figure **1**)  Supplementary Table 1

Genes (41): ITGA2, ITGA2B, ITGA3, ITGA4, ITGA5, ITGA6, ITGA7, ITGA8, ITGA9, ITGAD, ITGAE, ITGAL, ITGAM, ITGAV, ITGAX, ITGB1, ITGB1BP1, ITGB1BP2, ITGB2, ITGB3, ITGB3BP, ITGB4, ITGB5, ITGB6, ITGB7, ITGB8, ITGBL1, ITIH1, ITIH2, ITIH3, ITIH4, ITIH5, ITIH6, ITK, ITLN1, ITLN2, ITM2A, ITM2B, ITM2C, ITPA, ITPK1
Column: 41408_2023_863_MOESM2_ESM.pdf-214-ITGA11
Caption: ~2-fold increase in global transcript abundance in diploid cells (Fig. 2a, b, Supplementary Figure **1**)  Supplementary Table 1

Genes (39): ITPKA, ITPKB, ITPKC, ITPR1, ITPR2, ITPR3, ITPRIP, ITPRIPL1, ITPRIPL2, ITSN1, ITSN2, IVD, IVL, IVNS1ABP, IWS1, IYD, IZUMO1, IZUMO2, IZUMO3, IZUMO4, JAG1, JAG2, JAGN1, JAK1, JAK2, JAK3, JAKMIP1, JAKMIP2, JAKMIP3, JAM2, JAM3, JARID2, JAZF1, JDP2, JKAMP, JMJD1C, JMJD4, JMJD6, KDM7A
Column: 41408_2023_863_MOESM2_ESM.pdf-215-ITPK1-AS1
Caption: ~2-fold increase in global transcript abundance in diploid cells (Fig. 2a, b, Supplementary Figure **1**)  Supplementary Table 1

Genes (38): ANOS1, JMJD7-PLA2G4B, JMJD8, JMY, JOSD1, JOSD2, JPH1, JPH2, JPH3, JPH4, JRK, JRKL, JSRP1, JTB, JUN, JUNB, JUND, JUP, KALRN, KANK1, KANK2, KANK3, KANK4, KANSL1, KANSL1L, KANSL2, KANSL3, KARS1, KAT2A, KAT2B, KAT5, KAT6A, KAT6B, KAT7, KAT8, KATNA1, KATNAL1, KATNAL2
Column: 41408_2023_863_MOESM2_ESM.pdf-216-JMJD7
Caption: ~2-fold increase in global transcript abundance in diploid cells (Fig. 2a, b, Supplementary Figure **1**)  Supplementary Table 1

Genes (39): KATNBL1, KAZALD1, KAZN, KBTBD11, KBTBD12, KBTBD13, KBTBD2, KBTBD3, KBTBD4, KBTBD6, KBTBD7, KBTBD8, KCMF1, KCNA1, KCNA10, KCNA2, KCNA3, KCNA4, KCNA5, KCNA6, KCNA7, KCNAB1, KCNAB2, KCNAB3, KCNB1, KCNB2, KCNC1, KCNC2, KCNC3, KCNC4, KCND1, KCND2, KCND3, KCNE1, KCNE2, KCNE3, KCNE4, KCNE5, KCNF1
Column: 41408_2023_863_MOESM2_ESM.pdf-217-KATNB1
Caption: ~2-fold increase in global transcript abundance in diploid cells (Fig. 2a, b, Supplementary Figure **1**)  Supplementary Table 1

Genes (39): KCNG3, KCNG4, KCNH1, KCNH2, KCNH3, KCNH4, KCNH5, KCNH6, KCNH7, KCNH8, KCNIP1, KCNIP2, KCNIP3, KCNIP4, KCNJ1, KCNJ10, KCNJ11, KCNJ12, KCNJ13, KCNJ14, KCNJ15, KCNJ16, KCNJ18, KCNJ2, KCNJ3, KCNJ4, KCNJ5, KCNJ6, KCNJ8, KCNJ9, KCNK1, KCNK10, KCNK12, KCNK13, KCNK15, KCNK16, KCNK17, KCNK18, KCNK2
Column: 41408_2023_863_MOESM2_ESM.pdf-218-KCNG2
Caption: ~2-fold increase in global transcript abundance in diploid cells (Fig. 2a, b, Supplementary Figure **1**)  Supplementary Table 1

Genes (38): KCNK4, KCNK5, KCNK6, KCNK7, KCNK9, KCNMA1, KCNMB1, KCNMB2, KCNMB3, KCNMB4, KCNN1, KCNN2, KCNN3, KCNN4, KCNQ1, KCNQ2, KCNQ3, KCNQ4, KCNQ5, KCNRG, KCNS1, KCNS2, KCNS3, KCNT1, KCNT2, KCNU1, KCNV1, KCNV2, KCP, KCTD1, KCTD10, KCTD11, KCTD12, KCTD13, KCTD14, KCTD15, KCTD16, KCTD17
Column: 41408_2023_863_MOESM2_ESM.pdf-219-KCNK3
Caption: ~2-fold increase in global transcript abundance in diploid cells (Fig. 2a, b, Supplementary Figure **1**)  Supplementary Table 1

Genes (38): KCTD2, KCTD20, KCTD21, KCTD3, KCTD4, KCTD5, KCTD6, KCTD7, KCTD8, KCTD9, KDELR1, KDELR2, KDELR3, KDM1A, KDM1B, KDM2A, KDM2B, KDM3A, KDM3B, KDM4A, KDM4B, KDM4C, KDM4D, KDM4E, KDM5A, KDM5B, KDM5C, KDM5D, KDM6A, KDM6B, KDM8, KDR, KDSR, KEAP1, KEL, KERA, POGLUT2, POGLUT3
Column: 41408_2023_863_MOESM2_ESM.pdf-220-KCTD19
Caption: ~2-fold increase in global transcript abundance in diploid cells (Fig. 2a, b, Supplementary Figure **1**)  Supplementary Table 1

Genes (14): BLTP2, DELE1, KHDRBS2, KHDRBS3, KHK, KHNYN, KHSRP, KIAA0040, PCLAF, PUM3, RUBCN, SPIDR, TMEM94, WASHC5
Column: 41408_2023_863_MOESM2_ESM.pdf-221-KHDRBS1
Caption: ~2-fold increase in global transcript abundance in diploid cells (Fig. 2a, b, Supplementary Figure **1**)  Supplementary Table 1

Genes (16): ECPAS, GARRE1, KATNIP, KHDC4, KIAA0408, KIAA0513, KIAA0586, KIAA0753, KIAA0825, KIAA0930, MACF1, MARF1, MATCAP1, MATCAP2, PRORP, TMEM131L
Column: 41408_2023_863_MOESM2_ESM.pdf-223-KIAA0319L
Caption: ~2-fold increase in global transcript abundance in diploid cells (Fig. 2a, b, Supplementary Figure **1**)  Supplementary Table 1

Genes (39): ARFGEF3, BLTP1, BTBD8, CCDC191, CEMIP, CEP126, CFAP92, CFAP97, CIP2A, CRACD, CRACDL, DENND11, ELAPOR1, ELAPOR2, FAM234B, JCAD, KIAA1143, KIAA1191, KIAA1210, KIAA1217, KIAA1328, KIAA1549, KIAA1549L, KIAA1586, KIAA1614, KIFBP, MEAK7, MINAR2, MYORG, NHSL3, NWD2, RELCH, RESF1, RIC1, SHISAL1, SHTN1, TRMT9B, VIRMA, WASHC4
Column: 41408_2023_863_MOESM2_ESM.pdf-225-KIAA1024
Caption: ~2-fold increase in global transcript abundance in diploid cells (Fig. 2a, b, Supplementary Figure **1**)  Supplementary Table 1

Genes (40): BRD10, CCAR2, CCDC183, CEP295, CFAP74, CIPC, GPALPP1, IQCN, KIAA1671, KIAA1755, KIAA1958, KIAA2013, KIDINS220, KIF11, KIF12, KIF13A, KIF13B, KIF14, KIF15, KIF16B, KIF17, KIF18A, KIF18B, KIF19, KIF1A, KIF1B, KIF1C, KIF20A, KIF20B, KIF21A, KIF21B, KIF22, KIF23, KIF24, LNPK, NEXMIF, SANBR, SLC60A2, USF3, WDR97
Column: 41408_2023_863_MOESM2_ESM.pdf-226-KIAA1656
Caption: ~2-fold increase in global transcript abundance in diploid cells (Fig. 2a, b, Supplementary Figure **1**)  Supplementary Table 1

Genes (38): KIF26A, KIF26B, KIF27, KIF2A, KIF2B, KIF2C, KIF3A, KIF3B, KIF3C, KIF4A, KIF4B, KIF5A, KIF5B, KIF5C, KIF6, KIF7, KIF9, KIFAP3, KIFC1, KIFC2, KIFC3, KIN, KIR2DL1, KIR2DL3, KIR2DL4, KIR2DS4, KIR3DL1, KIR3DL2, KIR3DL3, KIRREL1, KIRREL2, KIRREL3, KISS1, KISS1R, KIT, KITLG, KL, KLB
Column: 41408_2023_863_MOESM2_ESM.pdf-227-KIF25
Caption: ~2-fold increase in global transcript abundance in diploid cells (Fig. 2a, b, Supplementary Figure **1**)  Supplementary Table 1

Genes (42): KLC2, KLC3, KLC4, KLF1, KLF10, KLF11, KLF12, KLF13, KLF14, KLF15, KLF16, KLF17, KLF2, KLF3, KLF4, KLF5, KLF6, KLF7, KLF8, KLF9, KLHDC1, KLHDC10, KLHDC2, KLHDC3, KLHDC4, KLHDC7A, KLHDC7B, KLHDC8A, KLHDC8B, KLHDC9, KLHL1, KLHL10, KLHL11, KLHL12, KLHL13, KLHL14, KLHL15, KLHL17, KLHL18, KLHL2, KLHL20, KLHL21
Column: 41408_2023_863_MOESM2_ESM.pdf-228-KLC1
Caption: ~2-fold increase in global transcript abundance in diploid cells (Fig. 2a, b, Supplementary Figure **1**)  Supplementary Table 1

Genes (40): KLHL23, KLHL24, KLHL25, KLHL26, KLHL28, KLHL29, KLHL3, KLHL30, KLHL31, KLHL32, KLHL33, KLHL34, KLHL35, KLHL36, KLHL38, KLHL4, KLHL40, KLHL41, KLHL42, KLHL5, KLHL6, KLHL7, KLHL8, KLHL9, KLK1, KLK10, KLK11, KLK12, KLK13, KLK14, KLK15, KLK2, KLK3, KLK4, KLK5, KLK6, KLK7, KLK8, KLK9, KLKB1
Column: 41408_2023_863_MOESM2_ESM.pdf-229-KLHL22
Caption: ~2-fold increase in global transcript abundance in diploid cells (Fig. 2a, b, Supplementary Figure **1**)  Supplementary Table 1

Genes (41): KLRB1, KLRC1, KLRC2, KLRC3, KLRC4, KLRC4-KLRK1, KLRD1, KLRF1, KLRF2, KLRG1, KLRG2, KLRK1, KMO, KNCN, KNDC1, KNG1, KNSTRN, KNTC1, KPNA1, KPNA2, KPNA3, KPNA4, KPNA5, KPNA6, KPNA7, KPNB1, KPRP, KPTN, KRABD1, KRABD2, KRABD3, KRABD4, KRAS, KRCC1, KREMEN1, KREMEN2, KRI1, KRIT1, KRR1, KRT1, KRT10
Column: 41408_2023_863_MOESM2_ESM.pdf-230-KLRAP1
Caption: ~2-fold increase in global transcript abundance in diploid cells (Fig. 2a, b, Supplementary Figure **1**)  Supplementary Table 1

Genes (36): KRT13, KRT14, KRT15, KRT16, KRT17, KRT18, KRT19, KRT2, KRT20, KRT222, KRT23, KRT24, KRT25, KRT26, KRT27, KRT28, KRT3, KRT31, KRT32, KRT33A, KRT33B, KRT34, KRT35, KRT36, KRT37, KRT38, KRT39, KRT4, KRT40, KRT5, KRT6A, KRT6B, KRT6C, KRT7, KRT71, KRT72
Column: 41408_2023_863_MOESM2_ESM.pdf-231-KRT12
Caption: ~2-fold increase in global transcript abundance in diploid cells (Fig. 2a, b, Supplementary Figure **1**)  Supplementary Table 1

Genes (41): KRT74, KRT75, KRT76, KRT77, KRT78, KRT79, KRT8, KRT80, KRT81, KRT82, KRT83, KRT84, KRT85, KRT86, KRT9, KRTAP1-1, KRTAP1-3, KRTAP1-4, KRTAP1-5, KRTAP10-1, KRTAP10-10, KRTAP10-11, KRTAP10-12, KRTAP10-2, KRTAP10-3, KRTAP10-4, KRTAP10-5, KRTAP10-6, KRTAP10-7, KRTAP10-8, KRTAP10-9, KRTAP11-1, KRTAP12-1, KRTAP12-2, KRTAP12-3, KRTAP12-4, KRTAP13-1, KRTAP13-2, KRTAP13-3, KRTAP13-4, KRTAP15-1
Column: 41408_2023_863_MOESM2_ESM.pdf-232-KRT73
Caption: ~2-fold increase in global transcript abundance in diploid cells (Fig. 2a, b, Supplementary Figure **1**)  Supplementary Table 1

Genes (42): KRTAP17-1, KRTAP19-1, KRTAP19-2, KRTAP19-3, KRTAP19-4, KRTAP19-5, KRTAP19-6, KRTAP19-7, KRTAP19-8, KRTAP2-1, KRTAP2-2, KRTAP2-3, KRTAP2-4, KRTAP20-1, KRTAP20-2, KRTAP20-3, KRTAP20-4, KRTAP21-1, KRTAP21-2, KRTAP21-3, KRTAP22-1, KRTAP22-2, KRTAP23-1, KRTAP24-1, KRTAP25-1, KRTAP26-1, KRTAP27-1, KRTAP29-1, KRTAP3-1, KRTAP3-2, KRTAP3-3, KRTAP4-1, KRTAP4-11, KRTAP4-12, KRTAP4-2, KRTAP4-3, KRTAP4-4, KRTAP4-5, KRTAP4-6, KRTAP4-7, KRTAP4-8, KRTAP4-9
Column: 41408_2023_863_MOESM2_ESM.pdf-233-KRTAP16-1
Caption: ~2-fold increase in global transcript abundance in diploid cells (Fig. 2a, b, Supplementary Figure **1**)  Supplementary Table 1

Genes (39): KRTAP5-10, KRTAP5-11, KRTAP5-2, KRTAP5-3, KRTAP5-4, KRTAP5-5, KRTAP5-6, KRTAP5-7, KRTAP5-8, KRTAP5-9, KRTAP6-1, KRTAP6-2, KRTAP6-3, KRTAP7-1, KRTAP8-1, KRTAP9-1, KRTAP9-2, KRTAP9-3, KRTAP9-4, KRTAP9-8, KRTAP9-9, KRTCAP2, KRTCAP3, KRTDAP, KSR1, KSR2, KTI12, KTN1, KXD1, KY, KYNU, L1CAM, L1TD1, L2HGDH, L3HYPDH, L3MBTL1, L3MBTL2, L3MBTL3, L3MBTL4
Column: 41408_2023_863_MOESM2_ESM.pdf-234-KRTAP5-1
Caption: ~2-fold increase in global transcript abundance in diploid cells (Fig. 2a, b, Supplementary Figure **1**)  Supplementary Table 1

Genes (41): LACTB, LACTB2, LAD1, LAG3, LAGE3, LAIR1, LAIR2, LALBA, LAMA1, LAMA2, LAMA3, LAMA4, LAMA5, LAMB1, LAMB2, LAMB3, LAMB4, LAMC1, LAMC2, LAMC3, LAMP1, LAMP2, LAMP3, LAMP5, LAMTOR1, LAMTOR2, LAMTOR3, LAMTOR4, LAMTOR5, LANCL1, LANCL2, LANCL3, LAP3, LAPTM4A, LAPTM4B, LAPTM5, LARGE1, LARP1, LARP1B, LARP4, LARP4B
Column: 41408_2023_863_MOESM2_ESM.pdf-235-LACRT
Caption: ~2-fold increase in global transcript abundance in diploid cells (Fig. 2a, b, Supplementary Figure **1**)  Supplementary Table 1

Genes (38): LARP7, LARS1, LARS2, LAS1L, LASP1, LAT, LAT2, LATS1, LATS2, LAX1, LAYN, LBH, LBP, LBR, LBX1, LBX2, LCA5, LCA5L, LCAT, LCE1A, LCE1B, LCE1C, LCE1D, LCE1E, LCE1F, LCE2A, LCE2B, LCE2C, LCE2D, LCE3A, LCE3B, LCE3C, LCE3D, LCE3E, LCE4A, LCE5A, LCE6A, LCK
Column: 41408_2023_863_MOESM2_ESM.pdf-236-LARP6
Caption: ~2-fold increase in global transcript abundance in diploid cells (Fig. 2a, b, Supplementary Figure **1**)  Supplementary Table 1

Genes (41): CNMD, LCN1, LCN10, LCN12, LCN15, LCN2, LCN6, LCN8, LCN9, LCNL1, LCOR, LCORL, LCP1, LCP2, LCT, LCTL, LDB1, LDB2, LDB3, LDHA, LDHAL6A, LDHAL6B, LDHB, LDHC, LDHD, LDLR, LDLRAD1, LDLRAD2, LDLRAD3, LDLRAD4, LDLRAP1, LDOC1, LEAP2, LECT2, LEF1, LEFTY1, LEFTY2, LEKR1, LELP1, LEMD1, RTL6
Column: 41408_2023_863_MOESM2_ESM.pdf-237-LCMT2
Caption: ~2-fold increase in global transcript abundance in diploid cells (Fig. 2a, b, Supplementary Figure **1**)  Supplementary Table 1

Genes (37): LENG1, LENG8, LENG9, LEO1, LEP, LEPR, LEPROT, LEPROTL1, LETM1, LETM2, LETMD1, LEUTX, LFNG, LGALS1, LGALS12, LGALS13, LGALS14, LGALS16, LGALS2, LGALS3, LGALS3BP, LGALS4, LGALS7, LGALS7B, LGALS8, LGALS9, LGALS9B, LGALS9C, LGALSL, LGI1, LGI2, LGI3, LGI4, P3H1, P3H2, P3H3, P3H4
Column: 41408_2023_863_MOESM2_ESM.pdf-238-LENEP
Caption: ~2-fold increase in global transcript abundance in diploid cells (Fig. 2a, b, Supplementary Figure **1**)  Supplementary Table 1

Genes (37): LGR6, LGSN, LHB, LHCGR, LHFPL1, LHFPL2, LHFPL3, LHFPL4, LHFPL5, LHFPL6, LHPP, LHX1, LHX2, LHX3, LHX4, LHX5, LHX6, LHX8, LHX9, LIAS, LIF, LIFR, LIG1, LIG3, LIG4, LILRA1, LILRA2, LILRA3, LILRA4, LILRA5, LILRA6, LILRB1, LILRB2, LILRB3, LILRB4, LILRB5, LIM2
Column: 41408_2023_863_MOESM2_ESM.pdf-239-LGR5
Caption: ~2-fold increase in global transcript abundance in diploid cells (Fig. 2a, b, Supplementary Figure **1**)  Supplementary Table 1

Genes (40): LIPH, LIPI, LIPJ, LIPK, LIPM, LIPN, LIPT1, LIPT2, LITAF, LIX1, LIX1L, LLGL1, LLGL2, LLPH, LMAN1, LMAN1L, LMAN2, LMAN2L, LMBR1, LMBR1L, LMBRD1, LMBRD2, LMCD1, LMF1, LMF2, LMLN, LMNA, LMNB1, LMNB2, LMO1, LMO2, LMO3, LMO4, LMO7, LMOD1, LMOD2, LMOD3, LMTK2, LMTK3, LMX1A
Column: 41408_2023_863_MOESM2_ESM.pdf-247-LIPG
Caption: ~2-fold increase in global transcript abundance in diploid cells (Fig. 2a, b, Supplementary Figure **1**)  Supplementary Table 1

Genes (34): ADGRL1, ADGRL2, ADGRL3, BORCS5, LONP1, LONP2, LONRF1, LONRF2, LONRF3, LOX, LOXHD1, LOXL1, LOXL2, LOXL3, LOXL4, LPA, LPAR1, LPAR2, LPAR3, LPAR4, LPAR5, LPAR6, LPCAT1, LPCAT2, LPCAT3, LPCAT4, LPGAT1, LPIN1, LPIN2, LPIN3, LPL, LPO, LPP, PLPPR1
Column: 41408_2023_863_MOESM2_ESM.pdf-271-LOC92249
Caption: ~2-fold increase in global transcript abundance in diploid cells (Fig. 2a, b, Supplementary Figure **1**)  Supplementary Table 1

Genes (38): IRAG2, LPXN, LRAT, LRBA, LRCH1, LRCH2, LRCH3, LRCH4, LRCOL1, LRFN1, LRFN2, LRFN3, LRFN4, LRFN5, LRG1, LRGUK, LRIF1, LRIG1, LRIG2, LRIG3, LRIT1, LRIT2, LRIT3, LRP1, LRP10, LRP11, LRP12, LRP1B, LRP2, LRP2BP, LRP3, LRP4, LRP5, LRP6, LRP8, PLPPR3, PLPPR4, PLPPR5
Column: 41408_2023_863_MOESM2_ESM.pdf-272-LPPR2
Caption: ~2-fold increase in global transcript abundance in diploid cells (Fig. 2a, b, Supplementary Figure **1**)  Supplementary Table 1

Genes (27): CARMIL3, LRRC17, LRRC18, LRRC19, LRRC2, LRRC20, LRRC23, LRRC24, LRRC25, LRRC26, LRRC27, LRRC28, LRRC3, LRRC30, LRRC31, LRRC32, LRRC34, LRRC36, LRRC37A, LRRC37A2, LRRC37A3, LRRC37B, LRRC38, LRRC39, LRRC3B, LRRC3C, NRROS
Column: 41408_2023_863_MOESM2_ESM.pdf-273-LRRC16A
Caption: ~2-fold increase in global transcript abundance in diploid cells (Fig. 2a, b, Supplementary Figure **1**)  Supplementary Table 1

Genes (42): DNAAF11, DRC3, LRRC40, LRRC41, LRRC42, LRRC43, LRRC45, LRRC46, LRRC47, LRRC49, LRRC4B, LRRC4C, LRRC52, LRRC55, LRRC56, LRRC57, LRRC58, LRRC59, LRRC61, LRRC66, LRRC69, LRRC7, LRRC70, LRRC71, LRRC72, LRRC73, LRRC8A, LRRC8B, LRRC8C, LRRC8D, LRRC8E, LRRC9, LRRCC1, LRRD1, LRRFIP1, LRRFIP2, LRRIQ1, LRRIQ3, LRRIQ4, LRRK1, LRRK2, LRRN1
Column: 41408_2023_863_MOESM2_ESM.pdf-275-LRRC4
Caption: ~2-fold increase in global transcript abundance in diploid cells (Fig. 2a, b, Supplementary Figure **1**)  Supplementary Table 1

Genes (40): LRRN3, LRRN4, LRRN4CL, LRRTM1, LRRTM2, LRRTM3, LRRTM4, LRSAM1, LRTM1, LRTM2, LRTOMT, LRWD1, LSAMP, LSG1, LSM1, LSM10, LSM11, LSM12, LSM14A, LSM14B, LSM2, LSM3, LSM4, LSM5, LSM6, LSM7, LSP1, LSR, LSS, LST1, LTA, LTA4H, LTB, LTB4R, LTB4R2, LTBP1, LTBP2, LTBP3, LTBP4, NAA38
Column: 41408_2023_863_MOESM2_ESM.pdf-276-LRRN2
Caption: ~2-fold increase in global transcript abundance in diploid cells (Fig. 2a, b, Supplementary Figure **1**)  Supplementary Table 1

Genes (38): LTC4S, LTF, LTK, LTN1, LTV1, LUC7L, LUC7L2, LUC7L3, LUM, LURAP1, LURAP1L, LUZP1, LUZP2, LUZP4, LXN, LY6D, LY6E, LY6G5B, LY6G5C, LY6G6C, LY6G6D, LY6G6F, LY6H, LY6K, LY75, LY75-CD302, LY86, LY9, LY96, LYAR, LYG1, LYG2, LYL1, LYN, LYNX1, LYPD1, LYPD2, LYPD3
Column: 41408_2023_863_MOESM2_ESM.pdf-277-LTBR
Caption: ~2-fold increase in global transcript abundance in diploid cells (Fig. 2a, b, Supplementary Figure **1**)  Supplementary Table 1

Genes (39): CFAP91, ETFRF1, LYPD5, LYPD6, LYPD6B, LYPD8, LYPLA1, LYPLA2, LYPLAL1, LYRM1, LYRM2, LYRM4, LYRM7, LYRM9, LYSMD1, LYSMD2, LYSMD3, LYSMD4, LYST, LYVE1, LYZ, LYZL1, LYZL2, LYZL4, LYZL6, LZIC, LZTFL1, LZTR1, LZTS1, LZTS2, M1AP, M6PR, MAB21L1, MAB21L2, MAB21L3, MACC1, MACF1, MACROD1, MACROD2
Column: 41408_2023_863_MOESM2_ESM.pdf-278-LYPD4
Caption: ~2-fold increase in global transcript abundance in diploid cells (Fig. 2a, b, Supplementary Figure **1**)  Supplementary Table 1

Genes (34): LOC100533997, MAD2L1, MADCAM1, MAEL, MAF, MAFA, MAFB, MAFF, MAFG, MAFK, MAG, MAGEA1, MAGEA10, MAGEA11, MAGEA12, MAGEA2, MAGEA2B, MAGEA3, MAGEA4, MAGEA6, MAGEA8, MAGEA9, MAGEA9B, MAGEB1, MAGEB10, MAGEB16, MAGEB18, MAGEB2, MAGEB3, MAGEB4, MAGEB5, MAGEB6, MAGEC1, MAGEC2
Column: 41408_2023_863_MOESM2_ESM.pdf-279-MACROD2-AS1
Caption: ~2-fold increase in global transcript abundance in diploid cells (Fig. 2a, b, Supplementary Figure **1**)  Supplementary Table 1

Genes (37): MAGED1, MAGED2, MAGED4, MAGED4B, MAGEE1, MAGEE2, MAGEF1, MAGEH1, MAGEL2, MAGI1, MAGI2, MAGI3, MAGIX, MAGOH, MAGOHB, MAGT1, MAK, MAK16, MAL, MAL2, MALL, MALSU1, MALT1, MAMDC2, MAMDC4, MAML1, MAML2, MAML3, MAMLD1, MAMSTR, MAN1A1, MAN1A2, MAN1B1, MAN1C1, MAN2A1, MAN2A2, MAN2B1
Column: 41408_2023_863_MOESM2_ESM.pdf-280-MAGEC3
Caption: ~2-fold increase in global transcript abundance in diploid cells (Fig. 2a, b, Supplementary Figure **1**)  Supplementary Table 1

Genes (39): MANBA, MANBAL, MANEA, MANEAL, MANF, MANSC1, MANSC4, MAOA, MAOB, MAP10, MAP1A, MAP1B, MAP1LC3A, MAP1LC3B, MAP1LC3B2, MAP1LC3C, MAP1S, MAP2, MAP2K1, MAP2K2, MAP2K3, MAP2K4, MAP2K5, MAP2K6, MAP2K7, MAP3K1, MAP3K10, MAP3K11, MAP3K12, MAP3K13, MAP3K14, MAP3K15, MAP3K19, MAP3K2, MAP3K3, MAP3K4, MAP3K5, MAP3K6, MAP3K7
Column: 41408_2023_863_MOESM2_ESM.pdf-281-MAN2C1
Caption: ~2-fold increase in global transcript abundance in diploid cells (Fig. 2a, b, Supplementary Figure **1**)  Supplementary Table 1

Genes (40): MAP3K9, MAP4, MAP4K1, MAP4K2, MAP4K3, MAP4K4, MAP4K5, MAP6, MAP6D1, MAP7, MAP7D1, MAP7D2, MAP7D3, MAP9, MAPK1, MAPK10, MAPK11, MAPK12, MAPK13, MAPK14, MAPK15, MAPK1IP1L, MAPK3, MAPK4, MAPK6, MAPK7, MAPK8, MAPK8IP1, MAPK8IP2, MAPK8IP3, MAPK9, MAPKAP1, MAPKAPK2, MAPKAPK3, MAPKAPK5, MAPKBP1, MAPRE1, MAPRE2, MAPRE3, MAPT
Column: 41408_2023_863_MOESM2_ESM.pdf-282-MAP3K8
Caption: ~2-fold increase in global transcript abundance in diploid cells (Fig. 2a, b, Supplementary Figure **1**)  Supplementary Table 1

Genes (25): MARCKS, MARCKSL1, MARCO, MARK1, MARK2, MARK3, MARK4, MARS2, MARVELD1, MARVELD2, MARVELD3, MAS1, MAS1L, MASP1, MASP2, MAST1, MAST2, MAST3, MAST4, MASTL, MAT1A, MAT2A, MAT2B, MATK, MATN1
Column: 41408_2023_863_MOESM2_ESM.pdf-283-MAPT-IT1
Caption: ~2-fold increase in global transcript abundance in diploid cells (Fig. 2a, b, Supplementary Figure **1**)  Supplementary Table 1

Genes (40): CGAS, MATN4, MATR3, MAU2, MAVS, MAX, MAZ, MB, MB21D2, MBD1, MBD2, MBD3, MBD3L1, MBD3L2, MBD3L3, MBD3L4, MBD3L5, MBD4, MBD5, MBD6, MBIP, MBL2, MBLAC1, MBLAC2, MBNL1, MBNL2, MBNL3, MBOAT1, MBOAT2, MBOAT4, MBOAT7, MBP, MBTD1, MBTPS1, MBTPS2, MC1R, MC2R, MC3R, MC4R, MC5R
Column: 41408_2023_863_MOESM2_ESM.pdf-284-MATN3
Caption: ~2-fold increase in global transcript abundance in diploid cells (Fig. 2a, b, Supplementary Figure **1**)  Supplementary Table 1

Genes (40): MCAT, MCC, MCCC1, MCCC2, MCCD1, MCEE, MCF2, MCF2L, MCF2L2, MCFD2, MCHR1, MCHR2, MCIDAS, MCL1, MCM10, MCM2, MCM3, MCM3AP, MCM4, MCM5, MCM6, MCM7, MCM8, MCM9, MCMBP, MCMDC2, MCOLN1, MCOLN2, MCOLN3, MCPH1, MCRS1, MCTP1, MCTP2, MCTS1, MCU, MDC1, MDFI, MDFIC, MDGA1, MDGA2
Column: 41408_2023_863_MOESM2_ESM.pdf-285-MCAM
Caption: ~2-fold increase in global transcript abundance in diploid cells (Fig. 2a, b, Supplementary Figure **1**)  Supplementary Table 1

Genes (41): MDH1B, MDH2, MDK, MDM2, MDM4, MDN1, MDP1, ME1, ME2, ME3, MEA1, MEAF6, MECOM, MECP2, MECR, MED1, MED10, MED11, MED12, MED12L, MED13, MED13L, MED14, MED15, MED16, MED17, MED18, MED19, MED20, MED21, MED22, MED23, MED24, MED25, MED26, MED27, MED28, MED29, MED30, MED31, SAXO6
Column: 41408_2023_863_MOESM2_ESM.pdf-286-MDH1
Caption: ~2-fold increase in global transcript abundance in diploid cells (Fig. 2a, b, Supplementary Figure **1**)  Supplementary Table 1

Genes (36): BORCS8, BORCS8-MEF2B, MED6, MED7, MED8, MED9, MEDAG, MEF2A, MEF2B, MEF2C, MEF2D, MEFV, MEGF10, MEGF11, MEGF6, MEGF8, MEGF9, MEI1, MEIG1, MEIOB, MEIS1, MEIS2, MEIS3, MELK, MEMO1, MEN1, MEOX1, MEOX2, MEP1A, MEP1B, MEPCE, MEPE, MERTK, MESD, MESP1, TLNRD1
Column: 41408_2023_863_MOESM2_ESM.pdf-287-MED4
Caption: ~2-fold increase in global transcript abundance in diploid cells (Fig. 2a, b, Supplementary Figure **1**)  Supplementary Table 1

Genes (40): CSKMT, EEF1AKMT2, EEF1AKMT3, ETFBKMT, MEST, MET, METAP1, METAP1D, METAP2, METRN, METRNL, METTL1, METTL13, METTL14, METTL15, METTL16, METTL17, METTL18, METTL21A, METTL21C, METTL22, METTL23, METTL24, METTL25, METTL2A, METTL2B, METTL3, METTL4, METTL5, METTL6, METTL8, METTL9, MEX3A, MEX3B, MEX3C, MEX3D, NTMT2, TMT1A, TMT1B, VCPKMT
Column: 41408_2023_863_MOESM2_ESM.pdf-288-MESP2
Caption: ~2-fold increase in global transcript abundance in diploid cells (Fig. 2a, b, Supplementary Figure **1**)  Supplementary Table 1

Genes (37): MELTF, MFAP3, MFAP3L, MFAP4, MFAP5, MFF, MFGE8, MFHAS1, MFN1, MFN2, MFNG, MFRP, MFSD1, MFSD11, MFSD12, MFSD2A, MFSD2B, MFSD6, MFSD6L, MFSD8, MGA, MGAM, MGARP, MGAT1, MGAT2, MGAT3, MGAT4A, MGAT4B, MGAT4C, MGAT5, MGAT5B, SLC33A2, SLC49A3, SLC60A1, SLC61A1, SLC67A2, SLC75A1
Column: 41408_2023_863_MOESM2_ESM.pdf-289-MFAP2
Caption: ~2-fold increase in global transcript abundance in diploid cells (Fig. 2a, b, Supplementary Figure **1**)  Supplementary Table 1

Genes (24): MGLL, MGME1, MGMT, MGP, MGRN1, MGST1, MGST2, MGST3, MIA, MIA2, MIA3, MIB1, MIB2, MICA, MICAL1, MICAL2, MICAL3, MICALL1, MICALL2, MICB, MICU1, MID1, MID1IP1, OGA
Column: 41408_2023_863_MOESM2_ESM.pdf-290-MGC16121
Caption: ~2-fold increase in global transcript abundance in diploid cells (Fig. 2a, b, Supplementary Figure **1**)  Supplementary Table 1

Genes (28): CENPU, MIS12, MIS18A, MIS18BP1, MITD1, MITF, MIXL1, MKI67, MKKS, MKLN1, MKNK1, MKNK2, MKRN1, MKRN2, MKRN3, MKS1, MKX, MLANA, MLC1, MLEC, MLF1, MLF2, MLH1, MLH3, MLIP, MRTFA, MRTFB, NIFK
Column: 41408_2023_863_MOESM2_ESM.pdf-322-MIRLET7B
Caption: ~2-fold increase in global transcript abundance in diploid cells (Fig. 2a, b, Supplementary Figure **1**)  Supplementary Table 1

Genes (38): AFDN, KMT2A, KMT2C, KMT2E, MLLT1, MLLT10, MLLT11, MLLT3, MLLT6, MLN, MLNR, MLPH, MLST8, MLX, MLXIP, MLXIPL, MLYCD, MMAA, MMAB, MMACHC, MMADHC, MMD, MMD2, MME, MMEL1, MMGT1, MMP1, MMP10, MMP11, MMP12, MMP13, MMP14, MMP15, MMP16, MMP17, MMP19, MMP2, MMP20
Column: 41408_2023_863_MOESM2_ESM.pdf-323-MLKL
Caption: ~2-fold increase in global transcript abundance in diploid cells (Fig. 2a, b, Supplementary Figure **1**)  Supplementary Table 1

Genes (38): MMP23B, MMP24, MMP25, MMP26, MMP27, MMP28, MMP3, MMP7, MMP8, MMP9, MMRN1, MMRN2, MMS19, MMS22L, MN1, MNAT1, MND1, MNDA, MNS1, MNT, MNX1, MOAP1, MOB1A, MOB1B, MOB2, MOB3A, MOB3B, MOB3C, MOB4, MOBP, MOCOS, MOCS1, MOCS2, MOCS3, MOG, MOGAT1, MOGAT2, UQCC2
Column: 41408_2023_863_MOESM2_ESM.pdf-324-MMP21
Caption: ~2-fold increase in global transcript abundance in diploid cells (Fig. 2a, b, Supplementary Figure **1**)  Supplementary Table 1

Genes (36): MORC2, MORC3, MORC4, MORF4L1, MORF4L2, MORN1, MORN2, MORN3, MORN4, MORN5, MOS, MOSPD1, MOSPD2, MOSPD3, MOV10, MOV10L1, MOXD1, MPC1, MPC1L, MPC2, MPDU1, MPDZ, MPEG1, MPG, MPHOSPH10, MPHOSPH6, MPHOSPH8, MPHOSPH9, MPI, MPL, MPLKIP, MPND, MPO, MPP1, MPP2, MPP3
Column: 41408_2023_863_MOESM2_ESM.pdf-325-MORC1
Caption: ~2-fold increase in global transcript abundance in diploid cells (Fig. 2a, b, Supplementary Figure **1**)  Supplementary Table 1

Genes (39): MPP7, MPPE1, MPPED1, MPPED2, MPRIP, MPST, MPV17, MPV17L, MPV17L2, MPZ, MPZL1, MPZL2, MPZL3, MR1, MRAP, MRAP2, MRAS, MRC1, MRC2, MRE11, MREG, MRFAP1, MRFAP1L1, MRGBP, MRGPRD, MRGPRE, MRGPRF, MRGPRG, MRGPRX1, MRGPRX2, MRGPRX3, MRGPRX4, MRI1, MRM1, MRO, MROH1, MROH2B, MROH5, PALS1
Column: 41408_2023_863_MOESM2_ESM.pdf-326-MPP4
Caption: ~2-fold increase in global transcript abundance in diploid cells (Fig. 2a, b, Supplementary Figure **1**)  Supplementary Table 1

Genes (39): MROH8, MROH9, MRPL1, MRPL10, MRPL11, MRPL12, MRPL13, MRPL14, MRPL15, MRPL16, MRPL17, MRPL18, MRPL19, MRPL2, MRPL20, MRPL21, MRPL22, MRPL23, MRPL24, MRPL27, MRPL28, MRPL3, MRPL30, MRPL32, MRPL33, MRPL34, MRPL35, MRPL36, MRPL37, MRPL38, MRPL39, MRPL4, MRPL40, MRPL41, MRPL42, MRPL43, MRPL44, MRPL45, MRPL57
Column: 41408_2023_863_MOESM2_ESM.pdf-327-MROH7
Caption: ~2-fold increase in global transcript abundance in diploid cells (Fig. 2a, b, Supplementary Figure **1**)  Supplementary Table 1

Genes (41): KGD4, MRPL47, MRPL48, MRPL49, MRPL50, MRPL51, MRPL52, MRPL53, MRPL54, MRPL55, MRPL9, MRPS10, MRPS11, MRPS12, MRPS14, MRPS15, MRPS16, MRPS17, MRPS18A, MRPS18B, MRPS18C, MRPS2, MRPS21, MRPS22, MRPS23, MRPS24, MRPS25, MRPS26, MRPS27, MRPS28, MRPS30, MRPS31, MRPS33, MRPS34, MRPS35, MRPS5, MRPS6, MRPS7, MRPS9, MRRF, MRS2
Column: 41408_2023_863_MOESM2_ESM.pdf-328-MRPL46
Caption: ~2-fold increase in global transcript abundance in diploid cells (Fig. 2a, b, Supplementary Figure **1**)  Supplementary Table 1

Genes (35): IRAG1, MS4A1, MS4A10, MS4A12, MS4A13, MS4A14, MS4A15, MS4A2, MS4A3, MS4A4A, MS4A5, MS4A6A, MS4A6E, MS4A7, MS4A8, MSANTD1, MSANTD2, MSANTD3, MSANTD3-TMEFF1, MSANTD4, MSC, MSGN1, MSH2, MSH3, MSH4, MSH5, MSH6, MSI1, MSI2, MSL1, MSL2, MSL3, MSLN, MSMB, MSMO1
Column: 41408_2023_863_MOESM2_ESM.pdf-329-MRTO4
Caption: ~2-fold increase in global transcript abundance in diploid cells (Fig. 2a, b, Supplementary Figure **1**)  Supplementary Table 1

Genes (34): MSRB1, MSRB2, MSRB3, MSS51, MST1, MST1R, MSTN, MSTO1, MSX1, MSX2, MT1A, MT1B, MT1E, MT1F, MT1G, MT1H, MT1HL1, MT1M, MT1X, MT2A, MT3, MT4, MTA1, MTA2, MTA3, MTAP, MTBP, MTCH1, MTCH2, MTCP1, MTDH, MTERF1, MTERF3, STK26
Column: 41408_2023_863_MOESM2_ESM.pdf-330-MSRA
Caption: ~2-fold increase in global transcript abundance in diploid cells (Fig. 2a, b, Supplementary Figure **1**)  Supplementary Table 1

Genes (31): MTFR2, MTG1, MTHFD1, MTHFD1L, MTHFD2, MTHFD2L, MTHFR, MTHFS, MTHFSD, MTIF2, MTIF3, MTM1, MTMR1, MTMR10, MTMR11, MTMR12, MTMR14, MTMR2, MTMR3, MTMR4, MTMR6, MTMR7, MTMR8, MTMR9, MTNR1A, MTNR1B, MTO1, MTOR, MTPAP, MTPN, TESMIN
Column: 41408_2023_863_MOESM2_ESM.pdf-331-MTFR1L
Caption: ~2-fold increase in global transcript abundance in diploid cells (Fig. 2a, b, Supplementary Figure **1**)  Supplementary Table 1

Genes (30): CAVIN4, MTRR, MTSS1, MTSS2, MTTP, MTUS1, MTUS2, MTX1, MTX2, MTX3, MUC1, MUC12, MUC13, MUC15, MUC16, MUC17, MUC2, MUC20, MUC21, MUC22, MUC4, MUC5B, MUC6, MUC7, MUCL1, MUL1, MUS81, MUSK, MUSTN1, PWWP3B
Column: 41408_2023_863_MOESM2_ESM.pdf-333-MTRF1L
Caption: ~2-fold increase in global transcript abundance in diploid cells (Fig. 2a, b, Supplementary Figure **1**)  Supplementary Table 1

Genes (39): COPS9, MUTYH, MVB12A, MVB12B, MVD, MVK, MVP, MX1, MX2, MXD1, MXD3, MXD4, MXI1, MXRA5, MXRA7, MXRA8, MYADM, MYADML2, MYB, MYBBP1A, MYBL1, MYBL2, MYBPC1, MYBPC2, MYBPC3, MYBPH, MYBPHL, MYC, MYCBP, MYCBP2, MYCBPAP, MYCL, MYCN, MYCT1, MYD88, MYEF2, MYEOV, MYF5, MYF6
Column: 41408_2023_863_MOESM2_ESM.pdf-334-MUT
Caption: ~2-fold increase in global transcript abundance in diploid cells (Fig. 2a, b, Supplementary Figure **1**)  Supplementary Table 1

Genes (38): MYH10, MYH11, MYH13, MYH14, MYH15, MYH2, MYH3, MYH4, MYH6, MYH7, MYH7B, MYH8, MYH9, MYL1, MYL10, MYL11, MYL12A, MYL12B, MYL2, MYL3, MYL4, MYL5, MYL6, MYL6B, MYL7, MYL9, MYLIP, MYLK, MYLK2, MYLK3, MYLK4, MYNN, MYO10, MYO15A, MYO15B, MYO16, MYO18A, MYO18B
Column: 41408_2023_863_MOESM2_ESM.pdf-335-MYH1
Caption: ~2-fold increase in global transcript abundance in diploid cells (Fig. 2a, b, Supplementary Figure **1**)  Supplementary Table 1

Genes (42): MYO1B, MYO1C, MYO1D, MYO1E, MYO1F, MYO1G, MYO1H, MYO3A, MYO3B, MYO5A, MYO5B, MYO5C, MYO6, MYO7A, MYO7B, MYO9A, MYO9B, MYOC, MYOCD, MYOD1, MYOF, MYOG, MYOM1, MYOM2, MYOM3, MYOT, MYOZ1, MYOZ2, MYOZ3, MYPN, MYPOP, MYRF, MYRIP, MYSM1, MYT1, MYT1L, MYZAP, MZB1, MZF1, MZT1, MZT2A, MZT2B
Column: 41408_2023_863_MOESM2_ESM.pdf-336-MYO1A
Caption: ~2-fold increase in global transcript abundance in diploid cells (Fig. 2a, b, Supplementary Figure **1**)  Supplementary Table 1

Paper: PMC10247733 (part 11 of 15)
